Paper: PMC7212922
Source: Rummagene, which extracts columns of genes from supplementary tables. Genes are given as human symbols even where the study used another organism, and not in the table's order.

Column: vdz003.nxml--Genes_with_copy_number_gain
Caption: 3q and 14q regions, comprising the genes PIK3CA (band 3q26) and AKT1 (band 14q32; **Table 3**)  Two Meningiomas Developed on Cyproterone Acetate (CPA) With Atypical and Complex Chromosome ProfileNOTCH2PIK3CAEGFRKLF4AKT1PIK3R1, hTERTSUFURPS6KB1, POLR2A, BRIP1, SMARCE1
Genes (6): EGFR, PIK3CA, AKT1, NOTCH2, KLF4, SUFU
